Paper: PMC12511225
Source: Rummagene, which extracts columns of genes from supplementary tables. Genes are given as human symbols even where the study used another organism, and not in the table's order.

Column: 431_2025_Article_6490.nxml-Table_3-Testing_methoda
Genes (6): DMD ADA MT-ATP6 HMGCL OCA2 MYL2

Column: 431_2025_6490_MOESM1_ESM.docx-0-Group_A_standard_PESUDIC_examinations_yielded_contributive_findings_5
Genes (13): COL6A2 MRPL44 KCNE1 PRKAG2 ADA HMGCL BCS1L MYL2 DMD CFHR5 SCN5A PTEN SMAD9
